Gene lists read by software from the paper's tables and supplementary files (Rummagene). Names were converted to human gene symbols, whatever the organism studied; row order is not kept.

Genes (526): ABCA3, ABCC5, ABCD3, ACOX1, ACOX3, ACSL6, ACTR1A, ADAM11, ADAM23, ADAMTS2, ADCY7, ADGRB2, ADH1B, ADRM1, AGL, AKR1B1, AKT2, ALDH1A1, AMPD2, AMPH, ANKMY1, ANKRD12, ANKS1A, ANXA11, API5, APP, AQP7, ARFIP1, ARHGDIB, ARHGEF2, ARHGEF3, ARPC5, ASAH1, ATP11B, ATP1A3, ATP5F1C, ATP6AP1, ATP6AP2, ATP6V0B, ATP6V0D1, ATP6V1G1, AVEN, AVPR1A, B4GALT1, BABAM2, BACH2, BAG1, BAG5, BASP1, BCCIP, BCL2L11, BEX1, BICD2, BMAL1, BPTF, BRD4, BRPF3, BTK, BTN3A2, C1S, CACNA2D4, CALM1, CALM3, CAMKK2, CAP1, CAPNS2, CARD8, CAV2, CBFA2T2, CBX6, CBX7, CCL4, CCNDBP1, CCR2, CD14, CD302, CD33, CD37, CD3D, CD99, CD99L2, CDADC1, CDC27, CDC42, CDC42SE2, CDKL3, CERK, CFH, CHFR, CHI3L1, CIRBP, CLC, CLOCK, CMIP, CNOT9, COL4A1, COL4A2, COQ4, COTL1, COX4I1, COX7C, CPT1B, CRHBP, CRLF3, CRTC3, CSK, CSNK2B, CSTB, CXCL12, CXCL8, CXCR4, CYBA, CYFIP2, CYLD, CYTH1, DAZAP2, DBI, DCP2, DCUN1D1, DDHD2, DDX49, DDX5, DGKD, DGKI, DHX16, DHX32, DICER1, DLG3, DNAJA4, DNAJB1, DNAJB12, DOCK2, DOCK7, DPF2, DPP4, DPP7, DSP, DTWD1, DUSP22, DYNC1H1, E2F1, ECH1, ECM2, EGFL6, EGLN1, EIF2B2, EIF4A3, ELF4, EMILIN1, ENPP5, ENTPD4, EPHA1, ESRRA, EZH1, FABP3, FAIM, FBL, FBXL14, FBXL17, FBXO32, FCGR2A, FCGR3A, FES, FGG, FGL2, FLI1, FMO1, FNBP1, FNBP4, FUCA1, FXYD5, FZD4, G6PD, GAB2, GAB3, GABARAPL2, GAK, GDI2, GLE1, GMIP, GNAI2, GNAS, GNAZ, GNB1, GNB2, GOLGA1, GOLGA7, GPAA1, GPR27, GPX3, GPX4, GSDMB, GSN, GTF2B, GTF3A, GUCY1B1, GYPC, GYPE, GYS1, H2AJ, H3-3B, HBZ, HECA, HLA-B, HLA-DMB, HLA-DPA1, HLA-DPB1, HLA-DQA1, HLA-DQB1, HLA-DRB3, HMOX2, HSF1, HSPA1A, ICAM3, ID2, IDS, IDUA, IFNGR2, IGFBP6, IL7R, INPP5A, IQGAP1, IRF2BP1, ITGA5, ITGB2, ITPK1, JAK1, KAT6A, KCTD7, KIAA0040, KIAA0930, KIF23, KRR1, KRT15, KRT23, LAMP1, LASP1, LBH, LBR, LCP1, LGALS1, LPXN, LRRC2, LSP1, LST1, LUC7L3, MAEA, MAL, MAP1LC3B, MAP2K4, MAP3K3, MAST3, MAT1A, MBD2, MCCC1, MEF2C, MFN2, MICAL2, MKRN2, MMAB, MME, MMP2, MPEG1, MPHOSPH9, MPPE1, MRPL54, MRPS10, MS4A14, MYCBP2, MYH11, MYH9, MYL6, MYO18A, MYO1B, NACA, NADSYN1, NAGA, NAMPT, NAP1L4, NBEA, NCKIPSD, NCOA1, NCOA2, NCSTN, NDEL1, NDUFA3, NDUFA7, NEURL1, NFKB1, NHERF1, NIN, NISCH, NLGN2, NOSIP, NOTCH1, NOTCH3, NPC2, NR2F1, NRDC, NRIP1, NUB1, NUCLEOLIN, OAT, OGFRL1, OGN, ORC4, PACSIN2, PAFAH1B1, PAK6, PAPPA, PBXIP1, PCBP2, PCDH20, PCF11, PEPD, PEX14, PHF10, PHF2, PHF7, PHKA2, PIGH, PIGS, PINK1, PIP5K1B, PISD, PITPNA, PLA2G12B, PLEKHB1, PLPPR2, PLSCR3, PLVAP, PLXDC1, PMEPA1, PNKD, POLD3, POLD4, POLR2A, POLR2F, POMZP3, POPDC1, PPP1R10, PPP1R3B, PPP1R9B, PRCP, PRDX6, PRG2, PRICKLE1, PRKACA, PRKCE, PRL, PROZ, PSAP, PSEN1, PSME1, PTGDS, PTGER4, PTN, PTPRC, PTPRCAP, PUM1, PYGO2, RAB11A, RAB2A, RAB5B, RAB5C, RAB8A, RAD9A, RAF1, RALA, RALBP1, RAP2B, RASA3, RASAL2, RASGRP1, RASGRP2, RCC1, RERE, RGS10, RHOA, RHOB, RHOG, RNASE6, RNASEL, RNF13, RNF130, RNF149, RNF20, RNH1, RNMT, RPL23A, RPL32, RPL38, RPLP1, RPRD2, RPS19, RPS24, RPS5, RPS6KA1, RREB1, RRM2B, RTN3, RUNX3, RXRB, RYR2, S100A10, S1PR3, SAMHD1, SCAF11, SCG5, SCRN3, SEMA4D, SENP6, SERF1A, SERF2, SERPINA7, SERPINB1, SERTAD4, SF3A1, SH3BGRL3, SH3KBP1, SH3YL1, SHMT1, SHOC2, SIPA1, SLC20A1, SLC2A1, SLC31A2, SLC45A1, SLC4A1AP, SLC8B1, SNX1, SNX27, SOD1, SORBS2, SPI1, SPOCK2, SPTAN1, SPTBN4, SRRM1, SRSF8, SSBP1, SSH2, STARD3, STAT5A, STAT6, STBD1, STK24, SUMF1, TAF10, TAF12, TALDO1, TAPBP, TARDBP, TBC1D15, TC2N, TCF4, TEK, TFE3, TGFB3, TGFBR2, TGIF2, TIMP1, TIMP2, TLE2, TLE5, TLN1, TMBIM6, TMEM131, TMEM17, TMEM176A, TMEM185A, TNFAIP8, TPM1, TRAK2, TRAM1, TRAPPC1, TRIM11, TRIM41, TRIM8, TRMT2A, TRNT1, TRPC4AP, TXNIP, UBA52, UBE2S, UBE4B, UBN1, UQCRB, USP12, USP20, USP3, USP36, VAV1, VCAM1, VCL, VPS28, VPS35, VPS4B, VPS72, WASF2, WDR26, WDR36, WIPF2, WNT11, WTAP, XPC, XPO6, YPEL2, YPEL5, YTHDC1, YWHAH, YY1, ZBTB4, ZBTB44, ZC3HC1, ZCCHC7, ZDHHC7, ZFP36L2, ZMIZ1, ZMYM2, ZNF185, ZNF248, ZNF25, ZNF550, ZNF565, ZYX
Column: mmc9.csv--Unnamed_0
Caption: Supplementary data 9

Genes (516): A1CF, ABCD4, ABCG5, ABI2, ACADS, ACMSD, ACSBG1, ADD1, AFF4, AFG2B, AGO2, AGXT2, AHSG, AK3, AKAP6, ALAS2, ALB, ALG12, ALPP, AMPD2, ANAPC7, ANKLE2, ANKMY2, ANKRD28, ANXA8, AP1G2, APBA2, APC, APOB, ARG2, ARHGAP15, ARHGAP5, ARHGEF10, ARID5B, ARMCX1, ARRDC3, ARSB, ASPSCR1, ATP2B3, ATP6V0B, ATP9B, BCKDHA, BCL2L2, BDKRB1, BEX3, BLM, BPGM, BPHL, BTBD9, BTF3, C1RL, CACNB3, CACNG4, CALM3, CALU, CAMK2G, CAPZA2, CARD10, CARS1, CBFA2T3, CCL11, CCN4, CD163, CD274, CD2BP2, CD47, CD55, CD83, CDC25A, CDC37, CDC42, CDC7, CDK5RAP1, CDK6, CDS2, CELF2, CELSR2, CERT1, CGN, CHCHD7, CHD1, CHD2, CHRM2, CIT, CLASP1, CLDN23, CLN8, CLPX, CNTN1, CNTROB, COL15A1, COL27A1, COL5A2, COL6A2, COPS5, COQ7, CORO1A, CPD, CPEB4, CPM, CPNE5, CPSF6, CREB5, CRHR1, CRTAC1, CSNK2A2, CTNNA1, CUL1, CUL4B, CUL5, CXCL1, CXCL10, CXCL14, CYLD, CYP4A11, DAAM1, DCAF4, DCAF8, DCP2, DDX3X, DDX50, DDX54, DGCR2, DHDDS, DHRS7, DIAPH2, DICER1, DMD, DPEP1, DPP8, DSG1, DTNA, DYNC1H1, DYNC2I2, DYNLT2, EGLN3, EGR1, EIF2A, EIF4E2, ELF1, EMP1, ENAH, ENC1, ENPP2, EP300, EPB41L4A, EPSTI1, ERCC3, EREG, ERP44, ETFA, ETV6, EVI2A, EXT2, F13A1, F3, F5, FAM53B, FBXO32, FBXO9, FCGR3A, FEZ1, FGFR1, FGFR2, FKBP14, FMO3, FMOD, FNBP1L, FOLR3, FOS, FOXJ3, FPR3, FYRD1, GAB3, GABARAPL2, GADD45A, GAS6, GCAT, GCC2, GCLC, GEM, GFAP, GFI1B, GFPT1, GJA5, GLMN, GMPR, GPM6B, GPR108, GPR55, GPSM2, GSTA2, GTF2F2, GTF3C3, GTPBP1, GYPB, H4C11, HAO1, HAPLN2, HIRA, HMGCR, HNRNPH1, HPGD, HSPA14, HYOU1, ICMT, IFIT1, IFITM1, IFNAR2, IGFBP1, IL11RA, IL16, IMMP2L, ING1, INHBB, INSL4, IP6K3, IRF7, ISL1, ITGA8, ITGB1BP2, JADE3, JMJD6, JUNB, KATNB1, KCNAB1, KCNB1, KCNE3, KCNMB1, KCNQ2, KCNS1, KCTD5, KCTD7, KIF1B, KIT, KLF3, KMT2A, KMT2C, KPNA4, KRT10, KRT13, KYNU, LATS2, LGI4, LIMS3, LIPA, LMO7, LRP1, LUC7L3, MACF1, MAFB, MAN1A2, MAN2A2, MAOA, MAP4K3, MAPKBP1, MASP1, MBNL2, MBNL3, MET, MFGE8, MGAT3, MGRN1, MKNK1, MPZL2, MS4A14, MSH6, MT1G, MTCL1, MTF1, MUSTN1, MX1, MXI1, MYBL1, MYL4, N4BP3, NAPG, NAV3, NCBP1, NCOA2, NDUFA11, NDUFA12, NDUFB2, NEK2, NEO1, NGEF, NLGN3, NOX5, NPHP3, NPL, NR4A3, NRGN, NSA2, NUP62, OAS3, OCIAD1, OGA, OLR1, OPALIN, OSBPL8, OTUD4, P4HTM, PAFAH1B1, PANX1, PAPPA, PATZ1, PAX8, PC, PCP4, PCSK5, PCYOX1, PDCD11, PDCD5, PDE7B, PDP1, PEX16, PFKFB3, PGM2, PGRMC1, PGS1, PHC2, PHF19, PIAS1, PIAS3, PIK3C2A, PIK3R1, PKNOX1, PLA2G2A, PLA2G4C, PLA2G5, PLAAT3, PLD1, PLEK, PLEKHA3, PLP1, PMP22, POGLUT1, POLR2B, POLR2J2, POMT2, POU2F2, PPOX, PPP2R2A, PRDM4, PRKAG2, PRKDC, PRKX, PRLR, PRRC2A, PSG4, PSG9, PSIP1, PSMD1, PSMD9, PTBP1, PTGER3, PTGS1, PTPRE, PTPRJ, PTPRS, PTTG1IP, PWWP2B, PYGL, RAB11FIP4, RAB27A, RAB33A, RAB6C, RALY, RASD2, RBM8A, RCBTB1, RCHY1, REST, REV3L, RFC4, RFXANK, RGS14, RGS5, RIMS4, RIOK3, RNF149, RNF216, RNF6, RORB, RPEL1, RPL27A, RPRD1A, RPRD2, RPS6KA5, RSU1, RTN2, RUNX1T1, RXRA, RYR2, S100A1, S100A6, SCAMP5, SEC24A, SEC24B, SEMA6B, SERPINA3, SERPING1, SESN2, SESTD1, SFRP4, SGCA, SGCD, SH2D3C, SLC13A3, SLC17A2, SLC22A11, SLC22A7, SLC25A16, SLC26A2, SLC27A4, SLC2A5, SLC35B1, SLC35D2, SLC35F5, SLC37A3, SLC37A4, SLC5A2, SLC7A1, SLMAP, SNRNP27, SOAT2, SOCS2, SOCS7, SP110, SPAG4, SPAG5, SPARC, SPPL2B, SPTA1, SRPK1, SRPK2, SRSF1, SRSF5, SSH1, SSPN, SSTR1, ST6GAL1, STAG2, STIM2, STK26, STOM, STS, STX17, STYX, SYCP3, SYN1, SYN2, SYNGR1, TBC1D8, TCF7L2, TFEB, TGFB1I1, THY1, TIAL1, TIMM8A, TIPARP, TLR2, TMEM237, TMF1, TNFAIP2, TNFRSF1B, TOPBP1, TP53I11, TREX1, TRIM32, TRIO, TSC2, TSPAN15, TUBB1, TVP23B, TXN, TXNRD3, TYR, UBE2K, UBE3A, UBL5, UBP1, UBTF, UBXN10, USP21, USP31, USP46, UTRN, VANGL1, VCAN, VKORC1L1, VTN, VWA1, VWA8, WAPL, WASF1, WDR31, WDR4, WIPF1, WNK1, WNT5A, WNT5B, XK, XPOT, ZBTB10, ZBTB2, ZFP82, ZFX, ZMYM1, ZMYND8, ZNF224, ZNF251, ZNF335, ZNF440, ZNF502, ZNF532
Column: mmc8.csv--Unnamed_0
Caption: Supplementary data 8

Genes (1035): A1CF, ABCA3, ABCC5, ABCD3, ABCD4, ABCG5, ABI2, ACADS, ACMSD, ACOX1, ACOX3, ACSBG1, ACSL6, ACTR1A, ADAM11, ADAM23, ADAMTS2, ADCY7, ADD1, ADGRB2, ADH1B, ADRM1, AFF4, AFG2B, AGL, AGO2, AGXT2, AHNAK2, AHSG, AK3, AKAP6, AKR1B1, AKT2, ALAS2, ALB, ALDH1A1, ALG12, ALPP, AMPD2, AMPH, ANAPC7, ANKLE2, ANKMY1, ANKMY2, ANKRD12, ANKRD28, ANKS1A, ANXA11, ANXA8, AP1G2, APBA2, APC, API5, APOB, APP, AQP7, ARFIP1, ARG2, ARHGAP15, ARHGAP5, ARHGDIB, ARHGEF10, ARHGEF2, ARHGEF3, ARID5B, ARMCX1, ARPC5, ARRDC3, ARSB, ASAH1, ASPSCR1, ATP11B, ATP1A3, ATP2B3, ATP5F1C, ATP6AP1, ATP6AP2, ATP6V0B, ATP6V0D1, ATP6V1G1, ATP9B, AVEN, AVPR1A, B4GALT1, BABAM2, BACH2, BAG1, BAG5, BASP1, BBLN, BCCIP, BCKDHA, BCL2L11, BCL2L2, BDKRB1, BEX1, BEX3, BICD2, BLM, BMAL1, BPGM, BPHL, BPTF, BRD4, BRPF3, BTBD9, BTF3, BTK, BTN3A2, C1RL, C1S, C9orf78, CACNA2D4, CACNB3, CACNG4, CALM1, CALM3, CALU, CAMK2G, CAMKK2, CAP1, CAPNS2, CAPZA2, CARD10, CARD8, CARS1, CAV2, CBFA2T2, CBFA2T3, CBX6, CBX7, CCL11, CCL4, CCN4, CCNDBP1, CCR2, CD14, CD163, CD274, CD2BP2, CD302, CD33, CD37, CD3D, CD47, CD55, CD83, CD99, CD99L2, CDADC1, CDC25A, CDC27, CDC37, CDC42, CDC42SE2, CDC7, CDK5RAP1, CDK6, CDKL3, CDS2, CELF2, CELSR2, CEP57L1, CERK, CERT1, CFH, CGN, CHCHD7, CHD1, CHD2, CHFR, CHI3L1, CHRM2, CIRBP, CIT, CLASP1, CLC, CLDN23, CLN8, CLOCK, CLPX, CMIP, CNOT9, CNTN1, CNTROB, COL15A1, COL27A1, COL4A1, COL4A2, COL5A2, COL6A2, COPS5, COQ4, COQ7, CORO1A, COTL1, COX4I1, COX7C, CPD, CPEB4, CPM, CPNE5, CPSF6, CPT1B, CREB5, CRHBP, CRHR1, CRLF3, CRTAC1, CRTC3, CSK, CSNK2A2, CSNK2B, CSTB, CTNNA1, CUL1, CUL4B, CUL5, CXCL1, CXCL10, CXCL12, CXCL14, CXCL8, CXCR4, CYBA, CYFIP2, CYLD, CYP4A11, CYTH1, DAAM1, DAZAP2, DBI, DCAF4, DCAF8, DCP2, DCUN1D1, DDHD2, DDX3X, DDX49, DDX5, DDX50, DDX54, DGCR2, DGKD, DGKI, DHDDS, DHRS7, DHX16, DHX32, DIAPH2, DICER1, DLG3, DMD, DNAAF2, DNAJB1, DNAJB12, DOCK2, DOCK7, DPEP1, DPF2, DPP4, DPP7, DPP8, DSG1, DSP, DTNA, DTWD1, DUSP22, DYNC1H1, DYNC2I2, DYNLT2, E2F1, ECH1, ECM2, EGFL6, EGLN1, EGLN3, EGR1, EIF2B2, EIF4A3, EIF4E2, ELF1, ELF4, EMILIN1, EMP1, ENAH, ENC1, ENPP2, ENPP5, ENTPD4, EP300, EPB41L4A, EPHA1, EPSTI1, ERCC3, EREG, ERLIN2, ERP44, ESRRA, ETFA, ETV6, EVI2A, EXD2, EXT2, EZH1, F13A1, F3, F5, FABP3, FAIM, FAM13B, FAM53B, FBL, FBXL14, FBXL17, FBXO32, FBXO9, FCGR2A, FCGR3A, FERRY3, FES, FEZ1, FGFR1, FGFR2, FGG, FGL2, FKBP14, FLI1, FMO1, FMO3, FMOD, FNBP1, FNBP1L, FNBP4, FOLR3, FOS, FOXJ3, FPR3, FUCA1, FXYD5, FYRD1, FZD4, G6PD, GAB2, GAB3, GABARAPL2, GADD45A, GAK, GAS6, GCAT, GCC2, GCLC, GDI2, GEM, GFAP, GFI1B, GFPT1, GJA5, GLE1, GLMN, GMIP, GMPR, GNAI2, GNAS, GNAZ, GNB1, GNB2, GOLGA1, GOLGA7, GPAA1, GPM6B, GPR108, GPR27, GPR55, GPSM2, GPX3, GPX4, GSDMB, GSN, GSTA2, GTF2B, GTF2F2, GTF3A, GTF3C3, GTPBP1, GUCY1B1, GYPB, GYPC, GYPE, GYS1, H2AJ, H3-3B, H4C11, HAO1, HAPLN2, HBZ, HECA, HIRA, HLA-B, HLA-DMB, HLA-DPA1, HLA-DPB1, HLA-DQA1, HLA-DQB1, HLA-DRB3, HMGCR, HMOX2, HNRNPH1, HPGD, HSF1, HSPA14, HSPA1A, HYOU1, ICAM3, ICMT, ID2, IDS, IDUA, IFIT1, IFITM1, IFNAR2, IFNGR2, IGFBP1, IGFBP6, IL11RA, IL16, IL7R, IMMP2L, ING1, INHBB, INPP5A, INSL4, IP6K3, IQGAP1, IRF2BP1, IRF7, ISL1, ITGA5, ITGA8, ITGB1BP2, ITGB2, ITPK1, JADE3, JAK1, JMJD6, JUNB, KAT6A, KATNB1, KCNAB1, KCNB1, KCNE3, KCNMB1, KCNQ2, KCNS1, KCTD5, KCTD7, KIAA0040, KIAA0930, KIF1B, KIF23, KIT, KLF3, KMT2A, KMT2C, KPNA4, KRR1, KRT10, KRT13, KRT15, KRT23, KYNU, LAMP1, LASP1, LATS2, LBH, LBR, LCP1, LDLRAD4, LGALS1, LGI4, LIMS3, LIPA, LMO7, LPXN, LRP1, LRRC2, LSP1, LST1, LUC7L3, MACF1, MAEA, MAFB, MAL, MAN1A2, MAN2A2, MAOA, MAP1LC3B, MAP2K4, MAP3K3, MAP4K3, MAPKBP1, MASP1, MAST3, MAT1A, MBD2, MBNL2, MBNL3, MCCC1, MEF2C, MET, MFGE8, MFN2, MGAT3, MGRN1, MICAL2, MKNK1, MKRN2, MMAB, MME, MMP2, MPEG1, MPHOSPH9, MPPE1, MPZL2, MRPL54, MRPS10, MS4A14, MSH6, MT1G, MTCL1, MTF1, MUSTN1, MX1, MXI1, MYBL1, MYCBP2, MYH11, MYH9, MYL4, MYL6, MYO18A, MYO1B, N4BP3, NACA, NADSYN1, NAGA, NAMPT, NAP1L4, NAPG, NAV3, NBEA, NCBP1, NCKIPSD, NCOA1, NCOA2, NCSTN, NDEL1, NDUFA11, NDUFA12, NDUFA3, NDUFA7, NDUFB2, NEK2, NEO1, NEURL1, NFKB1, NGEF, NHERF1, NIN, NISCH, NLGN2, NLGN3, NOSIP, NOTCH1, NOTCH3, NOX5, NPC2, NPHP3, NPL, NR2F1, NR4A3, NRDC, NREP, NRGN, NRIP1, NSA2, NUB1, NUCLEOLIN, NUP62, OAS3, OAT, OCIAD1, OGA, OGFRL1, OGN, OLR1, OPALIN, ORC4, OSBPL8, OTUD4, P4HTM, PACSIN2, PAFAH1B1, PAK6, PANX1, PAPPA, PATZ1, PAX8, PBXIP1, PC, PCBP2, PCDH20, PCF11, PCIF1, PCP4, PCSK5, PCYOX1, PDCD11, PDCD5, PDE7B, PDP1, PEPD, PEX14, PEX16, PFKFB3, PGM2, PGRMC1, PGS1, PHC2, PHF10, PHF19, PHF2, PHF7, PHKA2, PIAS1, PIAS3, PIGH, PIGS, PIK3C2A, PIK3R1, PINK1, PIP5K1B, PISD, PITPNA, PKNOX1, PLA2G12B, PLA2G2A, PLA2G4C, PLA2G5, PLAAT3, PLD1, PLEK, PLEKHA3, PLEKHB1, PLP1, PLPPR2, PLSCR3, PLVAP, PLXDC1, PMEPA1, PMP22, PNKD, POGLUT1, POLD3, POLD4, POLR2A, POLR2B, POLR2F, POLR2J2, POMT2, POMZP3, POPDC1, POU2F2, PPOX, PPP1R10, PPP1R3B, PPP1R9B, PPP2R2A, PRCP, PRDM4, PRDX6, PRG2, PRICKLE1, PRKACA, PRKAG2, PRKCE, PRKDC, PRKX, PRL, PRLR, PROZ, PRRC2A, PSAP, PSEN1, PSG4, PSG9, PSIP1, PSMD1, PSMD9, PSME1, PTBP1, PTGDS, PTGER3, PTGER4, PTGS1, PTN, PTPRC, PTPRCAP, PTPRE, PTPRJ, PTPRS, PTTG1IP, PUM1, PWWP2B, PYGL, PYGO2, RAB11A, RAB11FIP4, RAB27A, RAB2A, RAB33A, RAB5B, RAB5C, RAB6C, RAB8A, RAD9A, RAF1, RALA, RALBP1, RALY, RAP2B, RASA3, RASAL2, RASD2, RASGRP1, RASGRP2, RBM8A, RCBTB1, RCC1, RCHY1, RERE, REST, REV3L, RFC4, RFXANK, RGS10, RGS14, RGS5, RHOA, RHOB, RHOG, RIMS4, RIOK3, RNASE6, RNASEL, RNF13, RNF130, RNF149, RNF20, RNF216, RNF6, RNH1, RNMT, RORB, RPEL1, RPL23A, RPL27A, RPL32, RPL38, RPLP1, RPRD1A, RPRD2, RPS19, RPS24, RPS5, RPS6KA1, RPS6KA5, RREB1, RRM2B, RSAD2, RSU1, RTN2, RTN3, RUNX1T1, RUNX3, RXRA, RXRB, RYR2, S100A1, S100A10, S100A6, S1PR3, SAMHD1, SCAF11, SCAMP5, SCG5, SCRN3, SEC24A, SEC24B, SEMA4D, SEMA6B, SENP6, SERF1A, SERF2, SERPINA3, SERPINA7, SERPINB1, SERPING1, SERTAD4, SESN2, SESTD1, SF3A1, SFRP4, SGCA, SGCD, SH2D3C, SH3BGRL3, SH3KBP1, SH3YL1, SHMT1, SHOC2, SIPA1, SLC13A3, SLC17A2, SLC20A1, SLC22A11, SLC22A7, SLC25A16, SLC26A2, SLC27A4, SLC2A1, SLC2A5, SLC31A2, SLC35B1, SLC35D2, SLC35F5, SLC37A3, SLC37A4, SLC45A1, SLC4A1AP, SLC5A2, SLC7A1, SLC8B1, SLMAP, SNRNP27, SNX1, SNX27, SOAT2, SOCS2, SOCS7, SOD1, SORBS2, SP110, SPACA9, SPAG4, SPAG5, SPARC, SPI1, SPOCK2, SPPL2B, SPTA1, SPTAN1, SPTBN4, SRPK1, SRPK2, SRRM1, SRSF1, SRSF5, SRSF8, SSBP1, SSH1, SSH2, SSPN, SSTR1, ST6GAL1, STAG2, STARD3, STAT5A, STAT6, STBD1, STIM2, STK24, STK26, STOM, STS, STX17, STYX, SUMF1, SYCP3, SYN1, SYN2, SYNGR1, TAF10, TAF12, TALDO1, TAPBP, TARDBP, TBC1D15, TBC1D8, TC2N, TCF4, TCF7L2, TEK, TFE3, TFEB, TGFB1I1, TGFB3, TGFBR2, TGIF2, THY1, TIAL1, TIMM8A, TIMP1, TIMP2, TIPARP, TLE2, TLE5, TLN1, TLR2, TMBIM6, TMEM131, TMEM17, TMEM176A, TMEM185A, TMEM237, TMEM59L, TMF1, TNFAIP2, TNFAIP8, TNFRSF1B, TOPBP1, TP53I11, TPM1, TRAK2, TRAM1, TRAPPC1, TREX1, TRIM11, TRIM32, TRIM41, TRIM8, TRIO, TRMT2A, TRNT1, TRPC4AP, TSC2, TSPAN15, TUBB1, TVP23B, TXN, TXNIP, TXNRD3, TYR, UBA52, UBE2K, UBE2S, UBE3A, UBE4B, UBL5, UBN1, UBP1, UBR2, UBTF, UBXN10, UQCRB, USP12, USP20, USP21, USP3, USP31, USP36, USP46, UTRN, VANGL1, VAV1, VCAM1, VCAN, VCL, VKORC1L1, VPS28, VPS35, VPS4B, VPS72, VTN, VWA1, VWA8, WAPL, WASF1, WASF2, WDR26, WDR31, WDR36, WDR4, WIPF1, WIPF2, WNK1, WNT11, WNT5A, WNT5B, WTAP, XK, XPC, XPO6, XPOT, YPEL2, YPEL5, YTHDC1, YWHAH, YY1, ZBTB10, ZBTB2, ZBTB4, ZBTB44, ZC3HC1, ZCCHC7, ZDHHC7, ZFP36L2, ZFP82, ZFX, ZMIZ1, ZMYM1, ZMYM2, ZMYND8, ZNF185, ZNF224, ZNF248, ZNF25, ZNF251, ZNF335, ZNF440, ZNF502, ZNF532, ZNF550, ZNF565, ZYX
Column: mmc4.csv--GENE_SYMBOL
Caption: Supplementary data 4

Genes (527): A1CF, ABCD4, ABCG5, ABI2, ACADS, ACMSD, ACSBG1, ADD1, AFF4, AFG2B, AGO2, AGXT2, AHNAK2, AHSG, AK3, AKAP6, ALAS2, ALB, ALG12, ALPP, AMPD2, ANAPC7, ANKLE2, ANKMY2, ANKRD28, ANXA8, AP1G2, APBA2, APC, APOB, ARG2, ARHGAP15, ARHGAP5, ARHGEF10, ARID5B, ARMCX1, ARRDC3, ARSB, ASPSCR1, ATP2B3, ATP6V0B, ATP9B, BBLN, BCKDHA, BCL2L2, BDKRB1, BEX3, BLM, BPGM, BPHL, BTBD9, BTF3, C1RL, C9orf78, CACNB3, CACNG4, CALM3, CALU, CAMK2G, CAPZA2, CARD10, CARS1, CBFA2T3, CCL11, CCN4, CD163, CD274, CD2BP2, CD47, CD55, CD83, CDC25A, CDC37, CDC42, CDC7, CDK5RAP1, CDK6, CDS2, CELF2, CELSR2, CERT1, CGN, CHCHD7, CHD1, CHD2, CHRM2, CIT, CLASP1, CLDN23, CLN8, CLPX, CNTN1, CNTROB, COL15A1, COL27A1, COL5A2, COL6A2, COPS5, COQ7, CORO1A, CPD, CPEB4, CPM, CPNE5, CPSF6, CREB5, CRHR1, CRTAC1, CSNK2A2, CTNNA1, CUL1, CUL4B, CUL5, CXCL1, CXCL10, CXCL14, CYLD, CYP4A11, DAAM1, DCAF4, DCAF8, DCP2, DDX3X, DDX50, DDX54, DGCR2, DHDDS, DHRS7, DIAPH2, DICER1, DMD, DNAAF2, DPEP1, DPP8, DSG1, DTNA, DYNC1H1, DYNC2I2, DYNLT2, EGLN3, EGR1, EIF4E2, ELF1, EMP1, ENAH, ENC1, ENPP2, EP300, EPB41L4A, EPSTI1, ERCC3, EREG, ERLIN2, ERP44, ETFA, ETV6, EVI2A, EXD2, EXT2, F13A1, F3, F5, FAM53B, FBXO32, FBXO9, FCGR3A, FERRY3, FEZ1, FGFR1, FGFR2, FKBP14, FMO3, FMOD, FNBP1L, FOLR3, FOS, FOXJ3, FPR3, FYRD1, GAB3, GABARAPL2, GADD45A, GAS6, GCAT, GCC2, GCLC, GEM, GFAP, GFI1B, GFPT1, GJA5, GLMN, GMPR, GPM6B, GPR108, GPR55, GPSM2, GSTA2, GTF2F2, GTF3C3, GTPBP1, GYPB, H4C11, HAO1, HAPLN2, HIRA, HMGCR, HNRNPH1, HPGD, HSPA14, HYOU1, ICMT, IFIT1, IFITM1, IFNAR2, IGFBP1, IL11RA, IL16, IMMP2L, ING1, INHBB, INSL4, IP6K3, IRF7, ISL1, ITGA8, ITGB1BP2, JADE3, JMJD6, JUNB, KATNB1, KCNAB1, KCNB1, KCNE3, KCNMB1, KCNQ2, KCNS1, KCTD5, KCTD7, KIF1B, KIT, KLF3, KMT2A, KMT2C, KPNA4, KRT10, KRT13, KYNU, LATS2, LDLRAD4, LGI4, LIMS3, LIPA, LMO7, LRP1, LUC7L3, MACF1, MAFB, MAN1A2, MAN2A2, MAOA, MAP4K3, MAPKBP1, MASP1, MBNL2, MBNL3, MET, MFGE8, MGAT3, MGRN1, MKNK1, MPZL2, MS4A14, MSH6, MT1G, MTCL1, MTF1, MUSTN1, MX1, MXI1, MYBL1, MYL4, N4BP3, NAPG, NAV3, NCBP1, NCOA2, NDUFA11, NDUFA12, NDUFB2, NEK2, NEO1, NGEF, NLGN3, NOX5, NPHP3, NPL, NR4A3, NREP, NRGN, NSA2, NUP62, OAS3, OCIAD1, OGA, OLR1, OPALIN, OSBPL8, OTUD4, P4HTM, PAFAH1B1, PANX1, PAPPA, PATZ1, PAX8, PC, PCP4, PCSK5, PCYOX1, PDCD11, PDCD5, PDE7B, PDP1, PEX16, PFKFB3, PGM2, PGRMC1, PGS1, PHC2, PHF19, PIAS1, PIAS3, PIK3C2A, PIK3R1, PKNOX1, PLA2G2A, PLA2G4C, PLA2G5, PLAAT3, PLD1, PLEK, PLEKHA3, PLP1, PMP22, POGLUT1, POLR2B, POLR2J2, POMT2, POU2F2, PPOX, PPP2R2A, PRDM4, PRKAG2, PRKDC, PRKX, PRLR, PRRC2A, PSG4, PSG9, PSIP1, PSMD1, PSMD9, PTBP1, PTGER3, PTGS1, PTPRE, PTPRJ, PTPRS, PTTG1IP, PWWP2B, PYGL, RAB11FIP4, RAB27A, RAB33A, RAB6C, RALY, RASD2, RBM8A, RCBTB1, RCHY1, REST, REV3L, RFC4, RFXANK, RGS14, RGS5, RIMS4, RIOK3, RNF149, RNF216, RNF6, RORB, RPEL1, RPL27A, RPRD1A, RPRD2, RPS6KA5, RSAD2, RSU1, RTN2, RUNX1T1, RXRA, RYR2, S100A1, S100A6, SCAMP5, SEC24A, SEC24B, SEMA6B, SERPINA3, SERPING1, SESN2, SESTD1, SFRP4, SGCA, SGCD, SH2D3C, SLC13A3, SLC17A2, SLC22A11, SLC22A7, SLC25A16, SLC26A2, SLC27A4, SLC2A5, SLC35B1, SLC35D2, SLC35F5, SLC37A3, SLC37A4, SLC5A2, SLC7A1, SLMAP, SNRNP27, SOAT2, SOCS2, SOCS7, SP110, SPACA9, SPAG4, SPAG5, SPARC, SPPL2B, SPTA1, SRPK1, SRPK2, SRSF1, SRSF5, SSH1, SSPN, SSTR1, ST6GAL1, STAG2, STIM2, STK26, STOM, STS, STX17, STYX, SYCP3, SYN1, SYN2, SYNGR1, TBC1D8, TCF7L2, TFEB, TGFB1I1, THY1, TIAL1, TIMM8A, TIPARP, TLR2, TMEM237, TMF1, TNFAIP2, TNFRSF1B, TOPBP1, TP53I11, TREX1, TRIM32, TRIO, TSC2, TSPAN15, TUBB1, TVP23B, TXN, TXNRD3, TYR, UBE2K, UBE3A, UBL5, UBP1, UBR2, UBTF, UBXN10, USP21, USP31, USP46, UTRN, VANGL1, VCAN, VKORC1L1, VTN, VWA1, VWA8, WAPL, WASF1, WDR31, WDR4, WIPF1, WNK1, WNT5A, WNT5B, XK, XPOT, ZBTB10, ZBTB2, ZFP82, ZFX, ZMYM1, ZMYND8, ZNF224, ZNF251, ZNF335, ZNF440, ZNF502, ZNF532
Column: mmc6.csv--GENE_SYMBOL
Caption: Supplementary data 6

Genes (21): CAMK2G, CXCL1, CXCL10, EGR1, FOS, GLMN, IFIT1, IFITM1, IFNAR2, IL16, IRF7, JUNB, KPNA4, MX1, OAS3, PIK3R1, PSMD1, SOCS2, TLR2, TNFRSF1B, TREX1
Column: mmc24.csv--Ensembl; mmc24.csv--Symbol
Caption: Supplementary data 24

Genes (532): ABCA3, ABCC5, ABCD3, ACOX1, ACOX3, ACSL6, ACTR1A, ADAM11, ADAM23, ADAMTS2, ADCY7, ADGRB2, ADH1B, ADRM1, AGL, AKR1B1, AKT2, ALDH1A1, AMPD2, AMPH, ANKMY1, ANKRD12, ANKS1A, ANXA11, API5, APP, AQP7, ARFIP1, ARHGDIB, ARHGEF2, ARHGEF3, ARPC5, ASAH1, ATP11B, ATP1A3, ATP5F1C, ATP6AP1, ATP6AP2, ATP6V0B, ATP6V0D1, ATP6V1G1, AVEN, AVPR1A, B4GALT1, BABAM2, BACH2, BAG1, BAG5, BASP1, BCCIP, BCL2L11, BEX1, BICD2, BMAL1, BPTF, BRD4, BRPF3, BTK, BTN3A2, C1S, C9orf78, CACNA2D4, CALM1, CALM3, CAMKK2, CAP1, CAPNS2, CARD8, CAV2, CBFA2T2, CBX6, CBX7, CCL4, CCNDBP1, CCR2, CD14, CD302, CD33, CD37, CD3D, CD99, CD99L2, CDADC1, CDC27, CDC42, CDC42SE2, CDKL3, CEP57L1, CERK, CFH, CHFR, CHI3L1, CIRBP, CLC, CLOCK, CMIP, CNOT9, COL4A1, COL4A2, COQ4, COTL1, COX4I1, COX7C, CPT1B, CRHBP, CRLF3, CRTC3, CSK, CSNK2B, CSTB, CXCL12, CXCL8, CXCR4, CYBA, CYFIP2, CYLD, CYTH1, DAZAP2, DBI, DCP2, DCUN1D1, DDHD2, DDX49, DDX5, DGKD, DGKI, DHX16, DHX32, DICER1, DLG3, DNAJB1, DNAJB12, DOCK2, DOCK7, DPF2, DPP4, DPP7, DSP, DTWD1, DUSP22, DYNC1H1, E2F1, ECH1, ECM2, EGFL6, EGLN1, EIF2B2, EIF4A3, ELF4, EMILIN1, ENPP5, ENTPD4, EPHA1, ESRRA, EZH1, FABP3, FAIM, FAM13B, FBL, FBXL14, FBXL17, FBXO32, FCGR2A, FCGR3A, FERRY3, FES, FGG, FGL2, FLI1, FMO1, FNBP1, FNBP4, FUCA1, FXYD5, FZD4, G6PD, GAB2, GAB3, GABARAPL2, GAK, GDI2, GLE1, GMIP, GNAI2, GNAS, GNAZ, GNB1, GNB2, GOLGA1, GOLGA7, GPAA1, GPR27, GPX3, GPX4, GSDMB, GSN, GTF2B, GTF3A, GUCY1B1, GYPC, GYPE, GYS1, H2AJ, H3-3B, HBZ, HECA, HLA-B, HLA-DMB, HLA-DPA1, HLA-DPB1, HLA-DQA1, HLA-DQB1, HLA-DRB3, HMOX2, HSF1, HSPA1A, ICAM3, ID2, IDS, IDUA, IFNGR2, IGFBP6, IL7R, INPP5A, IQGAP1, IRF2BP1, ITGA5, ITGB2, ITPK1, JAK1, KAT6A, KCTD7, KIAA0040, KIAA0930, KIF23, KRR1, KRT15, KRT23, LAMP1, LASP1, LBH, LBR, LCP1, LGALS1, LPXN, LRRC2, LSP1, LST1, LUC7L3, MAEA, MAL, MAP1LC3B, MAP2K4, MAP3K3, MAST3, MAT1A, MBD2, MCCC1, MEF2C, MFN2, MICAL2, MKRN2, MMAB, MME, MMP2, MPEG1, MPHOSPH9, MPPE1, MRPL54, MRPS10, MS4A14, MYCBP2, MYH11, MYH9, MYL6, MYO18A, MYO1B, NACA, NADSYN1, NAGA, NAMPT, NAP1L4, NBEA, NCKIPSD, NCOA1, NCOA2, NCSTN, NDEL1, NDUFA3, NDUFA7, NEURL1, NFKB1, NHERF1, NIN, NISCH, NLGN2, NOSIP, NOTCH1, NOTCH3, NPC2, NR2F1, NRDC, NRIP1, NUB1, NUCLEOLIN, OAT, OGFRL1, OGN, ORC4, PACSIN2, PAFAH1B1, PAK6, PAPPA, PBXIP1, PCBP2, PCDH20, PCF11, PCIF1, PEPD, PEX14, PHF10, PHF2, PHF7, PHKA2, PIGH, PIGS, PINK1, PIP5K1B, PISD, PITPNA, PLA2G12B, PLEKHB1, PLPPR2, PLSCR3, PLVAP, PLXDC1, PMEPA1, PNKD, POLD3, POLD4, POLR2A, POLR2F, POMZP3, POPDC1, PPP1R10, PPP1R3B, PPP1R9B, PRCP, PRDX6, PRG2, PRICKLE1, PRKACA, PRKCE, PRL, PROZ, PSAP, PSEN1, PSME1, PTGDS, PTGER4, PTN, PTPRC, PTPRCAP, PUM1, PYGO2, RAB11A, RAB2A, RAB5B, RAB5C, RAB8A, RAD9A, RAF1, RALA, RALBP1, RAP2B, RASA3, RASAL2, RASGRP1, RASGRP2, RCC1, RERE, RGS10, RHOA, RHOB, RHOG, RNASE6, RNASEL, RNF13, RNF130, RNF149, RNF20, RNH1, RNMT, RPL23A, RPL32, RPL38, RPLP1, RPRD2, RPS19, RPS24, RPS5, RPS6KA1, RREB1, RRM2B, RTN3, RUNX3, RXRB, RYR2, S100A10, S1PR3, SAMHD1, SCAF11, SCG5, SCRN3, SEMA4D, SENP6, SERF1A, SERF2, SERPINA7, SERPINB1, SERTAD4, SF3A1, SH3BGRL3, SH3KBP1, SH3YL1, SHMT1, SHOC2, SIPA1, SLC20A1, SLC2A1, SLC31A2, SLC45A1, SLC4A1AP, SLC8B1, SNX1, SNX27, SOD1, SORBS2, SPI1, SPOCK2, SPTAN1, SPTBN4, SRRM1, SRSF8, SSBP1, SSH2, STARD3, STAT5A, STAT6, STBD1, STK24, SUMF1, TAF10, TAF12, TALDO1, TAPBP, TARDBP, TBC1D15, TC2N, TCF4, TEK, TFE3, TGFB3, TGFBR2, TGIF2, TIMP1, TIMP2, TLE2, TLE5, TLN1, TMBIM6, TMEM131, TMEM17, TMEM176A, TMEM185A, TMEM59L, TNFAIP8, TPM1, TRAK2, TRAM1, TRAPPC1, TRIM11, TRIM41, TRIM8, TRMT2A, TRNT1, TRPC4AP, TXNIP, UBA52, UBE2S, UBE4B, UBN1, UBR2, UQCRB, USP12, USP20, USP3, USP36, VAV1, VCAM1, VCL, VPS28, VPS35, VPS4B, VPS72, WASF2, WDR26, WDR36, WIPF2, WNT11, WTAP, XPC, XPO6, YPEL2, YPEL5, YTHDC1, YWHAH, YY1, ZBTB4, ZBTB44, ZC3HC1, ZCCHC7, ZDHHC7, ZFP36L2, ZMIZ1, ZMYM2, ZNF185, ZNF248, ZNF25, ZNF550, ZNF565, ZYX
Column: mmc7.csv--GENE_SYMBOL
Caption: Supplementary data 7

Genes (19): CXCR4, HSPA1A, IFNGR2, ITGB2, JAK1, MME, PCBP2, POLR2F, PRKACA, PTGER4, PUM1, RHOA, RPLP1, RPS19, RPS24, STAT6, TRIM8, VCAM1, ZFP36L2
Column: mmc25.csv--Ensembl
Caption: Supplementary data 25

Genes (18): CXCR4, IFNGR2, ITGB2, JAK1, MME, PCBP2, POLR2F, PRKACA, PTGER4, PUM1, RHOA, RPLP1, RPS19, RPS24, STAT6, TRIM8, VCAM1, ZFP36L2
Column: mmc25.csv--Symbol
Caption: Supplementary data 25

Paper: PMC7833977
